Gene lists read by software from the paper's tables and supplementary files (Rummagene). Names were converted to human gene symbols, whatever the organism studied; row order is not kept.

Genes (9): ADCY2, ATF3, BCAN, CD44, CNP, LGR5, STMN2, TCF12, VCAN
Column: 41467_2022_29912_MOESM14_ESM.xlsx-Fig_2e-gene

Genes (53): ADM, AMOTL2, ANGPTL4, ASCL1, BCAN, CA9, CADM2, CHD7, CLU, CTSB, DBI, DCX, DLL3, DPYSL3, DPYSL5, ETV1, FXYD6, GFPT2, GLCCI1, GPR37L1, HES6, HILPDA, HIP1, KIF5C, LBH, LHFPL3, LMF1, MAP2, MARCKSL1, MEST, MGST1, NKAIN4, NLGN3, OLIG1, OMG, P2RX7, PACC1, PFKP, PHYHIPL, PLLP, PSAT1, PTPRZ1, SCG3, SEPTIN3, SEZ6L, SHD, SOX11, SQSTM1, STMN1, STMN4, TIMP1, TNR, TSPAN7
Column: 41467_2022_29912_MOESM14_ESM.xlsx-Fig_4b-Unnamed_0

Genes (241): A2M, ABAT, ACTN1, ADCY2, ADM, AGT, AKAP12, ALCAM, AMOTL2, ANGPTL4, ANXA1, ANXA2, ANXA5, APOD, APOE, AQP4, ASCL1, ASNS, ATF3, ATP1A2, ATP1B1, ATP1B2, BCAN, BCAS1, BEX1, BLCAP, BNIP3, BNIP3L, BTG2, C1R, C1S, C3, CA10, CA9, CADM2, CD200, CD44, CDKN1A, CEP170, CHD7, CHI3L1, CLIC1, CLIC4, CLU, CNP, CNTN1, CRABP1, CST3, CTSB, DBI, DBN1, DCX, DDAH2, DDIT3, DLL1, DLL3, DLX5, DNAJB9, DPYSL3, DPYSL5, DYNC1I1, EDNRB, EFEMP1, EGLN3, ELAVL4, ELMO1, EMP1, EMP3, ENO2, EPAS1, EPB41L2, ETV1, F3, FABP5, FABP7, FGF12, FIBIN, FN1, FNBP1L, FTL, FXYD6, FXYD6-FXYD2, GATM, GBE1, GDF15, GFAP, GFPT2, GJA1, GLCCI1, GPM6B, GPR17, GPR37L1, GRIK2, GSN, HEPN1, HERPUD1, HES6, HEY1, HILPDA, HIP1, HOPX, HSPA5, HSPA9, IFITM3, IGFBP3, IGFBP7, IGFBPL1, INSIG2, KIF5A, KIF5C, LBH, LDHA, LGALS1, LGALS3, LGR5, LHFPL3, LIMA1, LMF1, LRRN1, MAP1B, MAP2, MARCKSL1, MEST, MGP, MGST1, MLC1, MLLT11, MT1E, MT1X, MT2A, MT3, MYT1, NAMPT, NDRG1, NDRG2, NDRG4, NEU4, NFIB, NFIX, NKAIN4, NLGN3, NNMT, NPC2, NPPA, NREP, NRN1, NSG1, NXPH1, OLIG1, OMG, P2RX7, P4HA1, PAK3, PCBP4, PCDHGC3, PFKP, PFN2, PGK1, PGRMC1, PHYHIPL, PKIA, PLLP, PLOD2, PLP1, PLP2, PLTP, PMP2, PMP22, PON2, PPP1R15A, PRCP, PRDX6, PSAT1, PTPRS, PTPRZ1, RAB31, RAMP1, RBFOX2, RCAN1, RND3, RNF13, RPL21, RTKN, S100A10, S100A11, S100A16, S100B, SCD5, SCG3, SCRG1, SERINC5, SERPINA3, SERPINE1, SERPING1, SERTAD1, SEZ6, SEZ6L, SHD, SIRT2, SLC1A3, SLC2A1, SLC2A3, SLC39A14, SLC6A6, SNAP25, SOD2, SOX11, SOX2, SOX4, SPARC, SPARCL1, SPP1, SQSTM1, STMN1, STMN2, STMN4, TAGLN2, TAGLN3, TCF12, TCF4, THY1, TIMP1, TMT1B, TNFRSF1A, TNR, TNS3, TRAM1, TRIB3, TSPAN13, TSPAN7, TTYH1, TUBA1A, TUBA1C, TUBB2A, TUBB3, UCHL1, UFM1, VCAN, VIM, WWTR1, XPOT
Column: 41467_2022_29912_MOESM14_ESM.xlsx-Fig_s2e-Gene

Genes (250): A2M, ABAT, ACTN1, ADGRG1, ADM, AGT, AKAP12, ALCAM, AMOTL2, ANGPTL4, ANXA1, ANXA2, ANXA5, APOD, APOE, AQP4, ASCL1, ASNS, ATF3, ATP1A2, ATP1B1, ATP1B2, BCAN, BCAS1, BEX1, BLCAP, BNIP3, BNIP3L, BTG2, C1R, C1S, C3, CA10, CA9, CADM2, CD200, CD24, CD44, CDKN1A, CEP170, CHD7, CHI3L1, CLIC1, CLIC4, CLU, CNP, CNTN1, CRABP1, CST3, CTSB, DBI, DBN1, DCX, DDAH2, DDIT3, DLL1, DLL3, DLX5, DNAJB9, DPYSL3, DPYSL5, DYNC1I1, EDNRB, EFEMP1, EGLN3, ELAVL4, ELMO1, EMP1, EMP3, ENO2, EPAS1, EPB41L2, ERO1A, ETV1, F3, FABP5, FABP7, FGF12, FIBIN, FN1, FNBP1L, FTL, FXYD6, GATM, GBE1, GDF15, GFAP, GFPT2, GJA1, GLCCI1, GNG3, GOLT1B, GPM6B, GPR17, GPR37L1, GRIK2, GSN, HEPN1, HERPUD1, HES6, HEY1, HILPDA, HIP1, HOPX, HSPA5, HSPA9, IFITM3, IGFBP3, IGFBP7, IGFBPL1, INSIG2, JPT1, KIF5A, KIF5C, LBH, LDHA, LGALS1, LGALS3, LHFPL3, LIMA1, LMF1, LRRN1, MAP1B, MAP2, MARCKSL1, MEST, MGP, MGST1, MLC1, MLLT11, MT1E, MT1X, MT2A, MT3, MYT1, NAMPT, NDRG1, NDRG2, NDRG4, NEU4, NFIB, NFIX, NKAIN4, NLGN3, NNMT, NPC2, NPPA, NREP, NRN1, NSG1, NSG2, NXPH1, OLIG1, OMG, P2RX7, P4HA1, PACC1, PAK3, PCBP4, PCDHGC3, PFKP, PFN2, PGK1, PGRMC1, PHYHIPL, PKIA, PLAAT1, PLLP, PLOD2, PLP1, PLP2, PLPP3, PLPPR1, PLTP, PMP2, PMP22, PON2, PPP1R15A, PRCP, PRDX6, PSAT1, PTPRS, PTPRZ1, RAB31, RAMP1, RBFOX2, RCAN1, RND3, RNF13, RPL21, RTKN, S100A10, S100A11, S100A16, S100B, SCD5, SCG3, SCRG1, SERINC5, SERPINA3, SERPINE1, SERPING1, SERTAD1, SEZ6, SEZ6L, SHD, SIRT2, SLC1A3, SLC2A1, SLC2A3, SLC39A14, SLC6A6, SNAP25, SOD2, SOX11, SOX4, SPARC, SPARCL1, SPP1, SQSTM1, STMN1, STMN2, STMN4, TAGLN2, TAGLN3, TCF12, TCF4, TCIM, THY1, TIMP1, TMT1B, TNFRSF1A, TNR, TNS3, TRAM1, TRIB3, TSPAN13, TSPAN7, TTYH1, TUBA1A, TUBA1C, TUBB2A, TUBB3, UCHL1, UFM1, VCAN, VIM, WARS1, WWTR1, XPOT
Column: 41467_2022_29912_MOESM14_ESM.xlsx-Fig_s4-Unnamed_0

Genes (40): ASCL1, ATF3, ATOH1, BACH1, BACH2, BATF, ETS1, FOSL1, FOSL2, JUNB, JUND, KLF4, MAFA, MAFB, MAFK, MYF5, MYOD1, MYOG, NEUROD1, NEUROG2, NFE2, NFE2L2, OLIG2, PTF1A, RFX1, RFX2, RFX5, RFX6, RUNX1, RUNX2, SOX9, TCF12, TCF21, TCF3, TEAD1, TEAD2, TEAD3, TEAD4, THRB, ZBTB18
Column: 41467_2022_29912_MOESM14_ESM.xlsx-Fig_s5b-Unnamed_0

Paper: PMC9038925
